Paper: PMC10300275
Source: Rummagene, which extracts columns of genes from supplementary tables. Genes are given as human symbols even where the study used another organism, and not in the table's order.

Column: DataSheet1.pdf-0-Unnamed_0
Caption: Click here for additional data file
Genes (17): ABHD5, APOB, APOC2, APOE, BMP6, CP, HAMP, HFE, HJV, LDLRAP1, LIPA, LMF1, LPL, PNPLA2, SLC11A2, TF, TFR2

Column: DataSheet1.pdf-1-GPIHBP1
Caption: Click here for additional data file
Genes (21): ABCA1, ABCB11, ABCB4, AGPAT2, APOA1, APOA5, ATP8B1, BSCL2, CAV1, CAVIN1, CELA2A, CETP, CIDEC, GPD1, LCAT, LIPC, LIPE, LMNA, PLIN1, PPARG, SCARB1

Column: DataSheet1.pdf-1-ENSG00000182851
Caption: Click here for additional data file
Genes (22): ABCA1, ABCB11, ABCB4, AGPAT2, APOA1, APOA5, ATP8B1, BSCL2, CAV1, CAVIN1, CELA2A, CETP, CIDEC, GPD1, LCAT, LIPC, LIPE, LMNA, MTTP, PLIN1, PPARG, SCARB1

Column: DataSheet1.pdf-2-TJP2; DataSheet1.pdf-2-ENSG00000119139
Caption: Click here for additional data file
Genes (23): AGL, ALDOB, ALMS1, ASL, ATP7B, FAH, G6PC1, GAA, GBA1, GBE1, MAN2B1, NPC1, NPC2, NR1H4, PHKA2, PHKB, PHKG2, PYGL, SERPINA1, SLC25A13, SLC2A2, SLC37A4, SMPD1

Column: DataSheet1.pdf-3-Unnamed_0
Caption: Click here for additional data file
Genes (11): ATG7, DGUOK, GCKR, HSD17B13, IRF3, JAG1, NMBR, PCSK7, PNPLA3, RTEL1, TM6SF2

Column: fgene-14-1137016.pdf-1-Gene
Genes (5): CIDEC, CP, PCSK7, RTEL1, SMPD1
